Paper: PMC8283194
Gene lists read by software from the paper's tables and supplementary files (Rummagene). Names were converted to human gene symbols, whatever the organism studied; row order is not kept.

Column: Table_3.DOCX-0-Tabe_S3_Prognosis-related_ARGs_in_GSE31210
Caption: with OS in patients with LUAD from TCGA and GEO databases, respectively (Supplementary Tables 2,**3**)  Click here for additional data file
Genes (79): AGTR1 APOC3 APOE BAX BLM BRCA1 BRCA2 BUB1B CCNA2 CDK1 CISD2 CLOCK CREB1 CREBBP DDIT3 EEF1E1 EEF2 EP300 EPOR ERCC3 ERCC4 FEN1 FGF23 FLT1 FOXM1 GCLM GHR GRB2 GRN GSTP1 H2AX HBP1 HDAC2 HELLS HIF1A HSF1 HSPD1 IFNB1 IGFBP3 IL7 KL LMNB1 LRP2 MAPK14 MAPK3 MAPT MAX MIF MXD1 NCOR1 NFE2L2 NR3C1 NUDT1 PCNA PIK3R1 PLAU PLCG2 PML PON1 PPARGC1A PPM1D RAD51 RECQL4 RGN SIRT1 SIRT6 SST STAT5B SUN1 TCF3 TFAP2A TOP2A TOP2B UBE2I UCHL1 UCP2 UCP3 VEGFA YWHAZ

Column: Table_2.DOCX-0-Tabe_S2_Prognosis-related_ARGs_inTCGA
Caption: showing correlations with OS in patients with LUAD from TCGA and GEO databases, respectively (**Supplementary Tables 2**)  Click here for additional data file
Genes (58): APOC3 BAK1 BDNF BLM BRCA2 BUB1B BUB3 CAT CCNA2 CDK1 CDKN1A CEBPB CSNK1E CTF1 DBN1 EGFR EPOR ERCC1 FEN1 FOXM1 GCLC GHRHR GSK3A H2AX HDAC2 HSP90AA1 HSPA1A HSPA9 HSPD1 IGF1R IGFBP3 KCNA3 LMNB1 MXD1 MYC NBN NFKB2 NGF NUDT1 PARP1 PIK3CA PLCG2 POU1F1 PPARG PRKCD PRKDC PTPN11 RAD51 SERPINE1 SHC1 SOD1 SOD2 SP1 TERT TFDP1 XRCC5 XRCC6 YWHAZ

Column: Table_1.DOCX-0-Table_S1_Aging-related_genes_1
Caption: 307 human ARGs from the Human Aging Genomic Resources3. The ARGs are showed in **Supplementary Table 1**  Click here for additional data file
Genes (306): A2M ABL1 ADCY5 AGPAT2 AGTR1 AIFM1 AKT1 APEX1 APOC3 APOE APP APTX AR ARHGAP1 ATF2 ATM ATP5PO ATR BAK1 BAX BCL2 BDNF BLM BMAL1 BMI1 BRCA1 BRCA2 BSCL2 BUB1B BUB3 C1QA CACNA1A CAT CCN2 CCNA2 CDC42 CDK1 CDK7 CDKN1A CDKN2A CDKN2B CEBPA CEBPB CETP CHEK2 CISD2 CLOCK CLU CNR1 COQ7 CREB1 CREBBP CSNK1E CTF1 CTNNB1 DBN1 DDIT3 DGAT1 DLL3 E2F1 EEF1A1 EEF1E1 EEF2 EFEMP1 EGF EGFR EGR1 EIF5A2 ELN EMD EP300 EPOR EPS8 ERBB2 ERCC1 ERCC2 ERCC3 ERCC4 ERCC5 ERCC6 ERCC8 ESR1 FAS FEN1 FGF21 FGF23 FGFR1 FLT1 FOS FOXM1 FOXO1 FOXO3 FOXO4 GCLC GCLM GDF11 GH1 GHR GHRH GHRHR GPX1 GPX4 GRB2 GRN GSK3A GSK3B GSR GSS GSTA4 GSTP1 GTF2H2 H2AX HBP1 HDAC1 HDAC2 HDAC3 HELLS HESX1 HIC1 HIF1A HMGB1 HMGB2 HOXB7 HOXC4 HRAS HSF1 HSP90AA1 HSPA1A HSPA1B HSPA8 HSPA9 HSPD1 HTRA2 HTT IFNB1 IGF1 IGF1R IGF2 IGFBP2 IGFBP3 IKBKB IL2 IL2RG IL6 IL7 IL7R INS INSR IRS1 IRS2 JAK2 JUN JUND KCNA3 KL LEP LEPR LMNA LMNB1 LRP2 MAP3K5 MAPK14 MAPK3 MAPK8 MAPK9 MAPT MAX MDM2 MED1 MIF MLH1 MSRA MT-CO1 MT1E MTOR MXD1 MXI1 MYC NBN NCOR1 NCOR2 NFE2L1 NFE2L2 NFKB1 NFKB2 NFKBIA NGF NGFR NOG NR3C1 NRG1 NUDT1 PAPPA PARP1 PCK1 PCMT1 PCNA PDGFB PDGFRA PDGFRB PDPK1 PEX5 PIK3CA PIK3CB PIK3R1 PIN1 PLAU PLCG2 PMCH PML POLA1 POLB POLD1 POLG PON1 POU1F1 PPARA PPARG PPARGC1A PPM1D PPP1CA PRDX1 PRKCA PRKCD PRKDC PROP1 PSEN1 PTEN PTGS2 PTK2 PTK2B PTPN1 PTPN11 PYCR1 RAD51 RAD52 RAE1 RB1 RECQL4 RELA RET RGN RICTOR RPA1 S100B SDHC SERPINE1 SHC1 SIN3A SIRT1 SIRT3 SIRT6 SIRT7 SLC13A1 SNCG SOCS2 SOD1 SOD2 SP1 SPRTN SQSTM1 SST SSTR3 STAT3 STAT5A STAT5B STK11 STUB1 SUMO1 SUN1 TAF1 TBP TCF3 TERF1 TERF2 TERT TFAP2A TFDP1 TGFB1 TNF TOP1 TOP2A TOP2B TOP3B TP53 TP53BP1 TP63 TP73 TPP2 TRAP1 TRPV1 TXN UBB UBE2I UCHL1 UCP1 UCP2 UCP3 VCP VEGFA WRN XPA XRCC5 XRCC6 YWHAZ ZMPSTE24
